Gene lists read by software from the paper's tables and supplementary files (Rummagene). Names were converted to human gene symbols, whatever the organism studied; row order is not kept.

Genes (29): ABCA8, ABCC8, AGPAT3, AIMP1, APP, BIRC6, CREB3L2, CTSH, CTTNBP2, DIP2A, DYRK1A, FKBP5, HLCS, HNRNPR, HUNK, ITGA6, KCNE1, LCT, MCM3AP, NUP107, PCNT, PMM1, POFUT2, S100PBP, SCAF4, SPARCL1, STATH, STBD1, TACO1
Column: 10072_2022_6500_MOESM5_ESM.xlsx-molecular_function-geneID
Caption: could trigger an increase in inflammation and neuronal dysfunction (Fig. S2; Table S2; Table **S3**)  Supplementary file5 (XLSX 70 KB)

Genes (51): ABCA8, ABCC8, AGPAT3, AIMP1, APP, ARHGAP23, BIRC6, C2CD2, CHCHD2, CREB3L2, CREB5, CTSH, CTTNBP2, DEK, DIP2A, DOP1B, DYRK1A, FAM135A, FKBP5, HLCS, HNRNPR, HUNK, ITGA6, KCNE1, KLF9, LCT, LEMD1, MCM3AP, MUC16, NPM2, NUP107, PAX7, PCNT, PMM1, POFUT2, RRP1B, RWDD2B, S100PBP, SCAF4, SPARCL1, SPRY3, STATH, STBD1, TACO1, TBC1D4, TRNAU1AP, TTC3, UBE2G2, URB1, ZFHX2, ZNF671
Column: 10072_2022_6500_MOESM3_ESM.xlsx-All_DE_Genes_down_vs_control_wi-GeneID; 10072_2022_6500_MOESM3_ESM.xlsx-All_DE_Genes_down_vs_control_wi-GeneName
Caption: and DS individuals. A total of 52 differentially expressed genes (DEGs) were detected (Table **S1**)  Supplementary file3 (XLSX 14 KB)

Genes (27): ABCA8, ABCC8, AGPAT3, AIMP1, APP, ARHGAP23, CHCHD2, CREB3L2, CTSH, DEK, DYRK1A, FAM135A, FKBP5, HLCS, HNRNPR, ITGA6, KCNE1, LCT, MUC16, NUP107, PCNT, PMM1, POFUT2, STBD1, TACO1, TBC1D4, UBE2G2
Column: 10072_2022_6500_MOESM4_ESM.docx-0-geneID
Caption: so that its upregulation could trigger an increase in inflammation and neuronal dysfunction (Fig. **S2**)  Supplementary file4 (DOCX 36 KB)

Paper: PMC9925603
